Gene lists read by software from the paper's tables and supplementary files (Rummagene). Names were converted to human gene symbols, whatever the organism studied; row order is not kept.

Genes (5): IL10, GUSB, B2M, HMGB1, IL6
Column: fvets-07-00204.nxml--Taqman_assay
Caption: using the ΔCt method for statistical analysis. All equine Taqman assays are displayed in **Table 1**  Gene targets and assay numbers for qPCRHMGB1IL-10IL-6TNFαBeta actinB2MGUSB

Paper: PMC7187886
